Paper: PMC7363107 (part 2 of 2)
Gene lists read by software from the paper's tables and supplementary files (Rummagene). Names were converted to human gene symbols, whatever the organism studied; row order is not kept.

Column: ppat.1008671.s011.txt--gene
Caption: Combined DGE list based on Cal07 PB1 expression status within infected cells.(TXT)  Click here for additional data file
Genes (86): KYNU, SAFB, LIMCH1, CAPN2, CLDN2, CEBPB, NRP2, SPATS2, RPL10, TSKU, HIF1A, ALDH3A2, CUX1, EIF4H, OSGIN2, EPAS1, MET, NONO, GLS, ZNF638, KTN1, B4GALT1, RALBP1, JAGN1, CMIP, EGFR, SRC, CANX, PCM1, MLPH, ATP1B1, SPTBN1, TNPO1, TOMM40, EGLN2, RRS1, NFAT5, GTF2I, CYP24A1, SPECC1, BBX, MBNL1, PALLD, SLC25A37, TSPAN4, CD44, USP3, ALDOA, BACH1, ARHGAP5, NOP53, RPS9, PON2, NUTF2, MAP1B, AP2B1, MYO1B, PCYOX1, LSM14A, TACC2, HSP90AB1, RNF217, PHF14, RAB7A, XRN2, CAST, PHF3, FOSL2, TAX1BP1, PLEKHA3, EIF2S3, HSPA4, ZBTB38, MTHFD2, GRAMD2A, PEBP1, DPYSL2, TXNRD1, VCAN, PBX1, PGD, ILF3, PAPPA, LRRFIP1, LDHA, SFN

Column: ppat.1008671.s014.txt--gene
Caption: Combined DGE list based on Cal07 NA expression status within infected cells.(TXT)  Click here for additional data file
Genes (26): B4GALT1, GTF2I, CANX, VCAN, TSPAN4, TACC2, ACTN4, ARHGAP5, NUTF2, PRSS23, SPTBN1, CAST, TXNRD1, GLS, EGFR, CHP1, EGLN2, TNPO1, CAPN2, ATP1B1, MBNL1, ALDOA, LSM14A, CRIM1, KTN1, RPL10

Column: ppat.1008671.s018.txt--gene
Caption: Combined DGE list based on Perth09 PB1 expression status within infected cells.(TXT)  Click here for additional data file
Genes (64): MYL6, MT-ND5, EIF5A, LASP1, ATF4, MT-CYB, RPS21, DSTN, RPS18, MGST1, TMSB10, GUK1, EI24, HSPE1, SNRNP25, PSMG2, POLR2F, ST6GALNAC2, PGAM1, GNG11, NAA20, RPLP2, NDUFAF8, AOPEP, EIF4A1, SLC2A4RG, KDM6B, C14orf119, SND1, ATF3, RPS19, PTMS, TTC3, AHCYL1, FST, CCNG1, RPS5, SNRPD3, NUTF2, BTF3, ATP6V0E1, SMIM26, CCT7, FAM32A, EID1, ABCC3, MT-ND2, ARL6IP4, MAF1, DHRS3, METRN, EIF4E2, MPRIP, FTL, UQCR10, MLEC, SNRPD1, POLR2H, MT-ND4L, MRPS12, MRPL34, COX4I1, PET100, TMSB4X

Column: ppat.1008671.s019.txt--gene
Caption: Combined DGE list based on Perth09 PA expression status within infected cells.(TXT)  Click here for additional data file
Genes (678): LEPROT, NDUFB4, GSTP1, PSAT1, TGFBI, PSMD3, CPS1, SF3B2, TSPAN4, CLTA, ILF3, EIF4B, H2AJ, BUB3, HAX1, PABPN1, HSBP1, CD151, PGLS, MRPL33, MYBL2, LAPTM4B, PPP1R7, MTHFD1, FDFT1, SUB1, NDUFAF3, COX4I1, PDHA1, NUTF2, RPL19, YBX1, SELENOH, NELFCD, SPTBN1, RNF187, POR, RPS3, SNRPC, NDUFV2, EIF5, ACTR3, CRTAP, COX6B1, VBP1, ATP5PB, HSPB1, HM13, DYNC1H1, TCEAL4, IPO7, SLC3A2, RAB11B, RPL36, RPL7A, RPL5, CAMTA1, FXYD5, AHSA1, PTBP1, ELF3, NOMO3, GABARAPL2, TTC3, NSA2, RDH10, ISCU, FBLN1, IQGAP1, PRDX6, HMGA1, ITM2C, PHGDH, APLP1, PCBP2, GAPDH, ST6GALNAC2, SNRPD1, EIF5A, ZNF207, RBM3, PLS3, BLOC1S1, CKS1B, NDUFB10, MCTS1, NUDC, OCIAD1, CAPN2, PPP5C, ENY2, UNC45A, CAV2, H3-3A, CTSL, AKR1A1, CPD, IARS2, ATP6AP2, MYL6B, NASP, BSG, HIGD2A, RBM17, TMEM109, LAP3, PARK7, GPAA1, PTPRF, CHD3, ATP2A2, B4GALT1, MRPL22, SLC39A10, SND1, PKN1, GTF2I, AP1S1, TSEN34, ROMO1, HNRNPH3, PTMA, HSP90AB1, PAK2, SPINT2, C19orf33, SLC25A5, TMEM219, RPL28, FDX1, HEXB, NICOL1, UBE2D2, KPNB1, COL4A2, ACTN4, XRCC5, EFHD2, RPL21, TMEM132A, SUSD2, MDH2, CIRBP, PGK1, POMP, SDHA, MAPRE1, NDUFB2, COX6A1, RAB7A, CCAR1, MRPL52, SMIM26, HLA-A, MVP, PCBP1, ATF4, CALM1, APLP2, BICC1, TARS1, MRPS6, MRPL41, ATP1B1, FADS2, DNAJB6, POLR2K, COL18A1, SLC12A2, MPZL1, UBE2A, SRGN, DHX9, WDR54, ANAPC16, MRPL4, ZNHIT3, REXO2, TMEM14C, EIF3K, MICOS10, IPO5, POLR2C, RNF7, BTF3, PLP2, TBCB, USP5, RNASEH2A, FKBP9, EPHX1, HSPE1, SPR, SSB, ZBTB38, MRPL57, DDX46, SDF2L1, PAPOLA, ITGAV, YY1, BRK1, KIF4A, FABP5, LARP1, RPL11, NIT2, RPL10A, BHLHE40, ADAM9, SNRPB2, AXL, SPTAN1, SMOC1, ATP6V1G1, MTX1, SRRM2, PPP2R1A, EIF3I, TCOF1, NDUFB3, UQCRH, NRP2, FKBP10, CAST, U2AF2, SFN, POLR1D, MLEC, ATP6V0B, SELENON, PPDPF, ACP1, VCL, RPSA, PSME1, SH3BGRL3, STT3B, KCMF1, EMC10, GAA, PPIA, NDUFS4, NDUFAF2, RAI14, ATXN10, PRDX5, IGFBP6, ATP5MC1, PDCD6IP, CTSA, ATP5MG, HIF1A, PRDX4, KDM6B, U2SURP, NDUFS5, COMT, CD81, RPL23A, HNRNPUL1, DDX3X, PTP4A1, SRSF3, MYO1B, SQLE, TMED3, STIP1, RER1, SCD, NME4, PSMB6, RPL38, SEC61B, SLC27A2, CAP1, DDX1, RAP1B, PEBP1, MCRIP2, UTRN, FTL, IGBP1, PRRC2A, SRSF11, RPN2, DSP, LSM8, ANO6, DPYSL2, PHPT1, HPCAL1, GMPR2, TM9SF2, DNAJC3, RWDD1, SNRNP25, RPS28, GRN, TRNP1, GALNT2, NDUFA3, TOMM22, TECR, NDUFS2, UBFD1, PGRMC1, CLTC, RPLP1, MAGED2, POLR2G, HSF1, CAT, EIF3B, RPL13, GPI, GOLT1B, MET, B2M, TP53I13, SNRPE, PSMD2, XAGE1A, METTL9, POLE4, PNKD, FAM120A, SMS, EIF3L, ADAM15, SEC62, CSNK2B, ALCAM, SLC4A2, KTN1, KPNA2, RPS9, MAP1LC3B, NDFIP1, RPS19, RBFA, KRT7, SPNS1, UBA1, AP2A2, PSMD7, GPX4, UBE2I, RPS4Y1, EIF4G1, AGPS, SAE1, RPL14, RPLP2, PRRC2C, ATP5IF1, PNPLA2, PYGB, SAT1, CNTN1, ATP6V0E1, VPS26A, FSCN1, RPL35A, SLC44A1, PTOV1, SEC61A1, HACD3, SQSTM1, RPL26L1, SMDT1, TMSB10, DNAJA1, POLR2F, EIF3M, CMPK1, KGD4, AP3S1, OAZ1, G6PC3, SPP1, AIP, THOP1, C12orf75, C12orf57, YWHAB, TMX2, ACAT1, ADGRG1, NDUFA1, SNRPF, GTF3A, CISD2, ABHD2, ATP1B3, GLS, ATP1A1, GOLGA4, KDM1A, HNRNPM, LTBR, C1S, EBP, MTHFD2, VMP1, AP2A1, AKAP12, UBXN4, TMEM106C, MRPS12, CD44, GPS1, SELENOT, ZMAT2, PRKCSH, IGFBP4, RBM42, SLC39A7, TMA7, ANTXR1, SH3BGRL, CHCHD5, HSPA4, MGST1, ARPC1B, CCT6A, GPC1, RPL27, TEX264, MSRB2, PRMT1, PAXX, PLD3, XRN2, SUPT6H, HADHB, MTHFD1L, GRINA, LDHA, AGTRAP, RALY, ITM2B, MSN, KRT18, SNRNP70, PPFIA1, ELP5, PDXK, NENF, CD9, NPM1, KHDRBS1, CRIP1, SERF2, CBR1, UBE2L3, SLIRP, RPS3A, CALR, SNRPD3, PGAM1, CCT7, BANF1, MAP1B, CFAP36, TRIM28, EIF4EBP1, EWSR1, PIGT, RPS15, UBE2R2, NBDY, COX7B, LGALS3, PTEN, FMNL2, DNM1, POLR2H, LRRC75A, MBNL1, BASP1, NDUFS3, PFDN5, EGFR, CRIM1, LGALS1, ERGIC1, CFD, SEPTIN9, NANS, EIF3C, GNAS, MAP2K1, RAB2A, DDX21, RAB4A, CHPT1, NDUFB5, SAP18, DHRS4L2, EIF3F, ABCC3, UBL5, PSMD1, EPB41L1, PGD, ATP5F1C, DYNLL1, CHP1, RRM1, DYNLRB1, CISD3, OSTC, SLC39A14, CBX3, LASP1, GNB2, RPL34, RETREG2, DBI, ID1, ARL2, MED25, QSOX1, RAC1, MZT2B, SNRPN, RTRAF, COA6, RNPEP, CSE1L, ANTKMT, EIF4H, IGFBP2, CD46, UBA2, VCAN, YIPF4, CTNNA1, BMS1, SMC2, CHCHD1, NNMT, RPL10, ANAPC11, NME1, RPL27A, LIMCH1, HTRA1, TUSC3, LAMP1, SPCS2, IGF1R, GNG11, CNIH4, TSFM, COPZ1, MACF1, PSMC5, NUCB1, PDIA3, SLC52A2, CPLX2, CALD1, GUK1, XRCC6, AOPEP, ATP6V1F, MT-ND6, NCAPD2, RPL18A, EIF4A1, ITGA3, SET, SDHC, CALU, RTN3, PEG10, ABCC1, ACADVL, UBA52, RPS26, NDUFS8, ANXA4, CAMLG, PDCD5, ALDOA, RBX1, NDUFV1, LRP10, GHITM, ADRM1, ZMPSTE24, RCN1, RPS24, MFF, HEBP2, RPL15, AP2M1, IK, TMEM183A, ALDH2, BRI3, FKBP4, TMSB4X, ATP5F1D, PFDN4, AP2B1, SPCS1, UQCR10, MGST3, ATF3, CYC1, RPS8, NAA20, PSMD14, EGFL7, SEPTIN11, COPS6, NELFB, AGRN, RAN, SHMT2, UBB, EMP3, VAPA, FLNB, NRBP1, CCN5, COX8A, TMEM126B, PSMD13, PCNP, CYSTM1, CD109, TALDO1, PALLD, MRPS21, CHURC1, RPS5, FUBP3, PRR13, ATP6AP1, CAPZA2, CCT5, HSP90B1, SCPEP1, MYADM, PRKAR1A, LMNA, TES, TPBG, RAB5IF, MRPS11, RPS7, USF2, VDAC2, RPS27A, C19orf53, CAPN1, RUVBL2, EIF1, CANX, MIF, COX7C, PFKP, TPD52L1, TMED9, SSBP1, BEX3, ZNHIT1, PDCD6, TXNRD1, LAMC1, RPL13A, SDCBP, SLC22A3, C11orf58

Column: ppat.1008671.s021.txt--gene
Caption: Combined DGE list based on Perth09 NP expression status within infected cells.(TXT)  Click here for additional data file
Genes (11): PGAM1, STK16, NAA20, TMSB4X, METRN, MPDU1, ANKRD40, SOCS5, EID1, MYL6, TMEM141

Column: ppat.1008671.s015.txt--gene
Caption: Combined DGE list based on Cal07 M expression status within infected cells.(TXT)  Click here for additional data file
Genes (71): TRIM41, TNPO1, ABCC2, ARHGAP5, PBX1, PEBP1, CEBPB, MET, NOP53, MBNL1, TSPAN4, LRRFIP1, CAST, MRPS6, VCAN, GOLGA4, SQSTM1, PON2, URI1, CMIP, EPHX1, FAM120A, AKR1C1, LDHA, KYNU, BBX, RPL10, MTHFD2, SPATS2, PAPPA, FOSL2, LIMCH1, NRP2, SOX4, FABP5, ALDOA, DPYSL2, TSKU, TGFBI, LPP, SPTBN1, ZBTB38, MSN, GTF2I, CAPN2, SBNO1, EPAS1, DYNLL1, SYT1, PTPN11, CANX, GADD45A, AP2B1, ATP1B1, ALCAM, TEAD1, APLP2, NFAT5, PRSS23, NONO, SMOX, RAB7A, GLS, KTN1, MRNIP, ALDH3A2, TXNRD1, NUTF2, EGFR, CYP24A1, IGF1R

Column: ppat.1008671.s012.txt--gene
Caption: Combined DGE list based on Cal07 PA expression status within infected cells.(TXT)  Click here for additional data file
Genes (405): NPEPPS, PDXK, PHF20L1, DDX3X, DNAJC3, PDE4D, AR, MSN, EIF3B, ALDOA, KYNU, PAQR5, BASP1, FNDC3B, SLC12A2, KLF13, ANO6, ICE1, AXL, RAB7A, URI1, WDR54, PLD3, PCM1, AKR1C1, AP2B1, AKAP1, LMNA, CEBPB, GPAA1, PKN2, STIP1, TSPAN14, RPS9, TGFBI, NRBP1, TNPO1, SCD, SPATS2, H2AJ, BPTF, CTNNA1, ITGAV, PTBP1, ACSL3, IGF1R, NDUFS6, MAPRE1, SMAD5, MET, COL4A2, ABHD2, STT3B, BBX, GTF2I, RPSA, ARPC1B, PHGDH, MACF1, NICOL1, ALDH3A2, FKBP2, RPL41, FXR1, TES, EFHD2, RPS26, GRINA, ATP5F1C, HHEX, NFAT5, CANX, LAMC1, GCNT3, JADE1, B4GALT1, LRRFIP1, TMEM183A, SLC44A1, TRIO, RABEP1, MAP4K4, RAB31, SET, VCAN, PLS3, PNPLA2, TTC3, NIPBL, ZC3H18, APLP2, CAMTA1, USO1, MARCHF5, TRIM44, ATP2A2, RPS5, MUC5B, LDHA, TEAD1, TPM4, TCF12, SEPTIN7, ALDH2, CHMP2B, ITGA3, PRPF6, PDCD6IP, IQGAP1, MNAT1, CAP1, CLCN3, TASOR2, GALNT1, RBM33, CHD3, DYNC1H1, PRKAR1A, DSTN, TNKS2, CRIM1, ZFP91, ARHGAP5, CCNY, CAV1, THRA, CCT7, RNF7, SEPTIN9, ANTXR1, ADAM9, PTMS, GLS, ANKIB1, SLMAP, SRGAP1, PALLD, SHOC2, DAZAP1, HLA-A, PCYOX1, NDUFAF8, LASP1, MRPS6, DYNLL1, TSPAN4, PAPPA, EIF4H, NECTIN2, UCHL1, EIF4G1, SAT1, SMOX, CD2AP, CD44, PCBP1, RPS3, CAPN2, MPRIP, AKR1B10, CD151, SLC52A2, HKDC1, WWC2, PNRC1, RALBP1, USP3, EIF3M, SMC3, HMGA1, VAPA, CXXC5, ANP32B, AKAP12, USP9X, GHITM, MALT1, CAMSAP2, SLC39A14, RPL10, STAG2, XRN2, SMOC1, GNG11, CIRBP, GGCX, GLIS2, PKN1, SPECC1, CLDN2, NDUFV1, ELF3, ITPRID2, CPNE3, RRP1B, TGFBR2, PRDX5, GNB2, SEC14L1, WWC1, TM9SF2, PIGT, SYNJ2, PFKP, RPL14, CMIP, AKAP13, EIF5A, RHOBTB3, TRIM28, PHF14, SND1, ARHGAP35, PTPN12, TNFRSF12A, EIF3C, CHMP4B, LIMS1, GADD45B, SLK, TARDBP, ATP1B1, CAST, ADGRG1, NRG1, GOLM2, ACTN4, PLEKHA3, SUSD2, FMNL2, SMAD3, ZNF638, PRRC2C, PSAT1, ARL2, DAPK1, LARP1, ELK3, GUK1, DGKD, IARS2, ALCAM, ZBTB38, AP1S1, CHP1, MORF4L1, ALDH3B1, JMY, CTTN, RPLP1, METTL9, PEG10, LPP, RNF217, PBX1, RNF167, EGLN2, GRN, PRKCSH, TANC2, PFKFB3, SAMD11, TMSB4X, PTPN11, ATP5F1D, NCOA3, TGFB2, MARCKS, NUTF2, NPM1, PGAM1, TSKU, MSH6, RNF187, MLEC, ATP6V1F, HSPA4, ERP29, RETREG2, HTATIP2, FTL, COX14, MARCHF6, MRPS26, WNK1, TUBB, RPLP2, ECT2, ZMIZ1, SYT1, LIMCH1, MAP2K1, SUPT6H, GID8, NFIA, PAK2, COL18A1, PPP2R1A, RBCK1, CUX1, PYGB, LSM14A, LBH, NOP53, LRP10, BCAM, SUDS3, FABP5, QKI, ABCC2, FOSL2, TMEM147, GMPS, CCSER2, PHF3, EHBP1, MYO1B, WDR43, KTN1, ERBIN, IPO7, EPB41L1, VASP, IQCE, RAI14, YY1, CD81, TNFAIP2, RANBP2, EGFR, ACTR2, ARHGEF12, GULP1, GPC1, TPM1, VIM, MBNL1, EPAS1, FAM120A, HSP90AB1, MAP1B, VMP1, TACC2, CPEB4, MKLN1, GOLGA4, ACADVL, NRP1, YBX1, REPIN1, ABCC1, DPYSL2, SLC9D1, BZW1, BICC1, NFIC, CENPF, TBL1X, CLTC, ILF3, METAP2, CYP24A1, ARPC5L, SPATS2L, TAX1BP1, DUSP5, DSP, RAC1, PPIA, SRC, NRP2, TRIB3, EPHX1, RPS8, NONO, TRIM41, ABCF1, ANAPC11, PPM1A, UBN1, EHMT1, HNRNPA1, USP47, SEC61A1, SPTBN1, CDC25B, ZMYND11, STRAP, PGD, NAA60, CUL1, VCL, TACC1, TAOK1, TMOD3, ALKBH5, KDM1A, TNRC6B, FLNB, TNRC6A, LAMTOR4, TPBG, TXNRD1, DDX46, LAMP1

Column: ppat.1008671.s023.txt--gene
Caption: S3–**S16**  Combined DGE list based on Perth09 NS expression status within infected cells.(TXT)  Click here for additional data file
Genes (430): ZNF581, NMD3, DYNLL1, EIF1, RBM6, RPS26, LRRFIP1, SNX17, CYP24A1, HSPE1, PTMS, MARCHF5, CD44, WIPI2, TOR1AIP1, ZNF480, CEBPB, BRIX1, ZNF444, MRGBP, PAQR5, STK17A, SPSB1, G3BP1, CDKN2C, STAMBP, KCNK1, AEN, GMNN, NHERF1, METTL2A, DUSP5, TMEM70, PRPF31, ADPRS, PLCXD1, PCBP2, CAPRIN1, PNRC1, SDHAF1, UBB, ZFP36, PSMB3, OTUD1, PRR7, RNF139, SNPH, PLEKHA3, TRIB3, H2AC19, EIF4E2, XPOT, SHMT2, SS18L2, UBLCP1, NKIRAS2, NASP, SLC20A1, SPCS2, NUDC, EIF3M, H2AJ, NIP7, TNFAIP8, POLR1D, CDC42EP2, NARF, MAP3K8, KRT18, GUK1, FBXL15, NMT1, IFIT2, CKS2, SRSF5, ISCA2, ZC3H12A, HLA-E, ARL6IP4, EIF5, AGGF1, PRR14, RNF187, RPP38, SH2D4A, HSPA1A, PPIA, NR1H2, SRC, PIM3, TP53I13, SMOX, EHBP1L1, EIF4B, DKK1, IFIT5, PLEKHM2, HNRNPA1, TGFBR2, NPM1, PTP4A1, ATMIN, TMEM165, TMED9, PET117, PSME3, H4C14, MRPS6, ABT1, BCL3, NOL3, OAS1, RABGGTB, UBE2V2, SLC25A38, TNPO1, ID2, ASNSD1, TPM1, NOP53, E2F4, TFAM, BPGM, TCEAL4, PPP2R2D, GPRC5C, VPS25, SLC25A5, DNAJB9, DUSP14, MRPS26, B3GNT2, PRELID1, RAB9A, GEMIN6, CHMP5, MRPL41, ELF3, EBAG9, RNF114, GADD45A, POLR1H, MISP, ABHD17C, VMP1, ZNF226, ABTB1, IER5, MRPL44, PPFIA1, STK11, COQ10B, FADS2, MACIR, SCAF1, POLR2A, METAP2, TRAF4, ZNRD2, BTF3L4, PTPRA, ALDH3A2, GSKIP, MLPH, CDC25B, THUMPD3, ADM, SMARCA5, AKR1C1, COA6, FAM217B, CMAS, FDFT1, PSMC4, LSM6, THRAP3, SLFN5, HERPUD1, TRIM28, DENR, MINDY2, POR, ORAI1, OGFR, PFKFB3, FNTA, LUC7L2, RPL7L1, GNAI1, RMND5A, TIGAR, GTF3C5, FAM32A, SKIL, RPS7, BAMBI, NRBF2, CALM1, LPIN1, MED29, ISG20, OGFRL1, TVP23B, OSTC, ATG4B, ARF6, FSCN1, PTMA, HHEX, LLGL2, MAPK6, GPAT4, GADD45B, POLR2K, CIC, KPNB1, SSB, PDCD6, CDC42SE2, EIF2S3, INTS15, C11orf86, PSMC6, CHTOP, MRPL15, UBE2Z, OSGIN2, EIF3I, TUBA1C, PNO1, ZMIZ1, POP7, CDKN1B, IGFBP1, CDC37L1, H1-0, PHACTR4, TACO1, SPINDOC, BLOC1S4, KLF13, MBD6, RAB8B, MRPL12, CXCL1, RUSC1, ABCC2, POP4, WTAP, PELO, SLC35E3, MALSU1, VIM, IFNL2, SCD, EXOSC4, PPM1A, MRNIP, EDN1, CLTA, TSSC4, NFKBIZ, UBE2B, SIRT1, TERF1, CNIH4, RELB, ZC3HAV1, GHITM, IFNL1, HSP90AB1, ID1, CYTH2, GRHPR, FAM177A1, ENY2, INTS10, ZNF766, PGD, RNPEPL1, TIMM17A, SH3GLB1, BZW2, VASN, CDK9, CAMLG, DGUOK, TNFRSF12A, PAFAH1B1, IFIT3, BASP1, TUBG1, CDKN1A, RHOT2, MRPS12, RAD23B, ARRDC1, PARP14, PDCD2L, CACNA1A, PMAIP1, PPIF, METTL23, RHOB, MAF1, GRWD1, TNFAIP2, FOXK1, REPIN1, UBE2I, CRTAP, MRPL49, PFDN4, PNP, INSIG1, UBAC2, PVR, CCM2, SRSF6, MAPKAPK2, AP1S1, HMOX1, SET, CALD1, C19orf53, SAT1, CCDC174, CCDC137, LSM14A, RPF1, RPL31, KRABD5, CPEB2, CDC123, TGIF1, METRNL, PYGB, GNG11, WASHC4, JAGN1, C15orf61, ATP5PB, CCNG1, MRPS18B, PDHX, PRPF3, KLF2, SMIM13, THAP11, MAP4K4, MLLT6, RCL1, PIM1, MAP1LC3B, BAX, TSKU, MID1IP1, NAA60, RIPK2, AOPEP, MTRFR, GEMIN7, TSEN54, MAT2B, HLA-A, SSBP1, KLHL5, NUDT4, NR2F1, ITM2B, TIMM23, PRR15, UBE2Q2, HERC5, FAM174C, EPS8L2, C14orf119, ARF1, SRSF3, TUBB4B, SYDE1, TCIM, MOB4, ERP29, LBH, RDH10, CSK, RNF13, TACC2, SNAPIN, GID8, ISG15, NCOA7, HTATIP2, RIC8A, RUFY2, YEATS4, TMBIM6, DGKD, EVA1C, SDCBP, IFIT1, PPP1R16A, C11orf58, RAMAC, ZNF277, NXT1, TNFSF9, H3-3A, CAV1, MYC, SAC3D1, CSF1, BFAR, NRBP1, NNMT, SEC61B, ZFPM1, AASDHPPT, BCL2L11, MYL12B, SOCS6, UBE2D1, SAP18, MSX1, DPF2, SAP30BP, MRTO4, ANXA1, SLC25A33
